Paper: PMC10950883
Gene lists read by software from the paper's tables and supplementary files (Rummagene). Names were converted to human gene symbols, whatever the organism studied; row order is not kept.

Column: mmc5.xlsx-Sheet1-Unnamed_2
Genes (1213): SRP9, SNRPD3, RPS8, FBRS, PFN2, OSBPL8, RPL5, DNMT1, MRPS2, MBNL3, PSAP, GSTM3, SMS, GRAP, TAL1, CSTF1, MRPS7, RCN2, XRCC1, VDAC3, ACTR2, ETF1, CKAP5, CFL1, IGF2BP1, PGM2, TBL1XR1, HNRNPU, RPS23, ACTL6A, PBK, TAF15, PDIA3, MIER1, AK6, RPL19, AGPS, VARS1, UCHL3, FADS1, POLR2B, EIF2S1, CAMK2G, CPSF7, ARCN1, NIPAL4, GANAB, H4C1, VPS51, TOR1AIP1, DNAJA1, RTCB, HNRNPA0, FAM91A1, WDR3, BOP1, FLNB, SCN2A, MTBP, ESD, CAPN15, UBA1, TADA1, MCM5, PDCD6, DHODH, HCFC1, USP7, GOT1, PPIA, SEPTIN2, YWHAH, RAB14, IGBP1, GTF3C1, SPRYD4, FCHSD2, SF3B5, CLUH, GSR, TCERG1, ARHGAP32, ORC4, PPP5C, TUBB4A, U2AF2, LCLAT1, DEPDC1B, HSPA6, HSCB, RBM34, WDR77, RDH14, DNAJC7, GRB2, STAT3, TTLL12, TMED7, DYNC1H1, BAZ1B, POGZ, DHX16, COX15, KIF2A, PRCC, TFG, SEPTIN7, HTATSF1, TRMT112, IQGAP1, ATP5IF1, IGF2R, PSMD1, PSMC4, KRT77, EFHD2, TECR, ABCE1, PCYT2, SREK1IP1, DCP1B, SUCLA2, SEC16A, SNRNP70, HSPA5, MAP1A, UHRF1, TBCE, THRAP3, KIF5A, PRIM2, SAP18, MRPS9, CAPNS1, CHD1L, LONP1, CPSF1, TMOD3, SGTA, YWHAG, CAPRIN1, PSMD5, INTS4, RPS16, DNM1L, PDCD11, BRD4, LGALS3BP, ACO1, SRP72, U2AF1L4, XAB2, KCNAB2, NPEPPS, MGMT, ATP5MK, EIF3B, KLHL11, PRPF19, GK3, XRN1, SRP14, CTPS1, TAGLN2, SF3B3, TRA2A, DEF6, UQCRC1, MRTO4, PMPCA, IMMT, SLC25A3, DNAJC5, RPSA, VDAC1, RBM15B, CLTC, GNPDA1, G6PD, RCC2, ARHGDIB, RPL26L1, RPL24, MEMO1, ARPC4, CTCF, UNC119, CCT6A, ALDH6A1, MKRN2, RPL6, HNRNPA3, HSPH1, ALYREF, EXOC2, SNU13, NCAPD2, SCYL1, CUEDC2, RPL7, NACA, RBMX, IDH3A, PNPT1, UQCRC2, ARL2BP, PAFAH1B1, ACSS1, XPO1, IRF2BP2, SORD, G3BP1, IPO7, FARSB, HLA-C, RPS26, ZNF574, HIBADH, PSMB4, ACTB, UTP20, TMED10, H1-10, CBL, PPP2CA, GOSR2, AIP, RPL8, NIT2, RAB1A, SMCHD1, EIF3K, DAZAP1, HNRNPUL1, SUPT6H, DDX41, POLR2A, UBAP2L, MMUT, C4BPA, RPL17, ADK, PDCD5, KAT8, NUCLEOLIN, UBE2V2, ARL15, PDIA4, GSTM1, VRK1, FKBP5, H2AC21, QARS1, RTRAF, EXOC5, GGH, PRPS2, RUVBL2, GAPDH, TXLNG, HSPA4, EXOSC1, H1-5, DPP3, PRPF38A, SPTAN1, SKIC8, NCOA5, RPL23A, MTHFD1, GMPS, HIRIP3, MTREX, ENO2, USP14, TLN1, SUGP2, HSPA2, NAP1L1, HCLS1, ACTR1B, RPTOR, STK24, FECH, RPL10, DDB2, TXNDC5, ARHGEF1, POLR2G, CENPK, CTSD, CCNH, CHST1, SMARCA5, HNRNPC, ANXA11, PGAM1, PA2G4, CNN2, NUP54, WBP2, RAN, ARHGDIA, ACOT8, DHX9, SUCLG1, SRSF10, TRMT11, FAM133B, FSCN1, KARS1, MCM3, RPAP1, ELP2, METAP1, PLRG1, ZNF326, RPS9, FKBP1A, NSF, DIMT1, TMED2, PARK7, PSMG2, MYO1G, SART3, HNRNPF, PROSER1, ARPC2, MYBBP1A, TARDBP, EMC1, LMNB1, TCP1, UBR5, RPL36, TBCA, RPL23, RBBP7, IQGAP2, POLB, FAH, H3C1, RPLP2, PPM1F, CLPX, SAE1, TELO2, NRM, SON, ACAT1, RPL11, CDCA7L, PPP1CA, SMARCA4, MORF4L1, PPA1, NASP, RARS1, GDI2, DNPH1, GOPC, UPF1, GTF2F2, SMAD2, UTP3, PABPC4, VCP, ALDOA, CSTF2, SUPT16H, YBX3, POLR3A, ETFA, PDCD6IP, CCT4, BAG5, PLCG1, PRRC2B, SRSF1, TFRC, HYOU1, SF3B1, ME2, VTN, SSRP1, UTP15, EIF3G, RECQL4, GIT1, NOM1, AP2A1, BZW1, TARS1, RPL22L1, YWHAE, RPL32, FBL, CELF1, NOP56, RPL9, C1QBP, RAC2, H3C13, EIF5A, APOL2, BANF1, WDR12, NUP93, PAK1, PRKCB, NAT10, TPR, TRAPPC1, SRRM2, PFKL, DDOST, SAMD9, PRPF4, SMARCC1, XPNPEP1, IDH3B, PTPN1, INTS13, LCP1, RPS2, DDX5, VDAC2, RPS29, EIF3D, DDX17, RPL26, RBM26, RANGRF, ACO2, RECQL5, SND1, DDX1, RAB2B, DHX36, PSMB8, NDUFA2, JMY, PRDX6, EIF1AX, ILKAP, MCM6, DDX3X, DCXR, NUSAP1, STIP1, FAM111A, TMX1, MTA2, EIF3A, PLCH1, PUS7L, CALR, SEC23A, ACLY, PRDX1, CAPG, DCUN1D5, UGGT1, TOP2A, LNPEP, SAMD1, CYB5R3, COPG2, EIF4B, HNRNPK, RAD21, CNDP2, TMCO1, MTHFD2, DLAT, ARHGEF6, MIA2, UBE2V1, PHF6, SEC11A, PFKP, SF3B2, FTH1, MRPL41, ILF2, DCTN1, CAD, SHMT2, XPO5, TIAL1, MCTS1, SMC2, MRPS31, NLE1, TUBAL3, ZFR, IGLL5, NME2, COPA, RAD50, RPN2, CDC5L, HDDC3, RTN4, DOCK7, CAP1, YWHAQ, FOXK2, CCDC59, RPS14, HDAC1, UBTF, CRYZ, SRSF7, TRIM28, TMA16, UBE4B, ABHD14B, LAMP2, CRKL, DYNLL1, PCNA, NUMA1, PRPF8, TRAP1, GSN, ATP5F1A, DCP1A, SNX3, CDC40, USP39, PKM, MRPL14, PUF60, FUBP1, NSMCE1, TBCB, GPATCH1, GTPBP4, CCAR1, ERGIC1, ZNF593, FARSA, COPB2, RNF20, SMARCAD1, ATIC, ATP5PB, LMAN1, SPCS3, DDB1, PARP1, ZNRD2, TF, LDHB, GNA13, RHOG, RPS12, RPS17, TM9SF3, USP4, EEF2, SAFB, DARS1, CD3G, NUDT4, IMP4, KDM1A, SSR4, NOL7, GNPDA2, PPP2CB, RPS13, TYMS, GTF2I, TUBGCP2, PAK2, ANXA6, FH, RAC1, SNX2, PCBP1, DCTN2, RPL3, PGD, NOB1, POLD2, LYAR, DDX18, PFN1, IVD, YWHAB, VEZT, ADD3, ACTN4, RPN1, RPA2, SART1, PTPN11, SEC23B, TIMM13, EEF1E1, CHD4, EPRS1, COPE, CDK9, TXLNA, AKAP8, FLII, SMU1, SZT2, PDE12, FNTA, CPNE3, RPS21, LCMT1, SNRPD1, APIP, UCHL5, SLX9, PPP2R5D, RPL21, USP11, PSMA7, TSC2, TIMM44, TERF2IP, SRSF3, UBR1, RPS3, FASN, RAD51B, RPL29, EFTUD2, ENSA, TMPO, GABARAPL2, GLO1, HNRNPM, MRPL11, GOT2, PPP2R1A, RPS6KA3, MYG1, G3BP2, PLEKHA1, ATP10A, CDC45, RNASEH2A, CDK7, POLR2H, TUBB2A, LMNB2, C9orf78, SEC31A, P4HB, SKA1, NOLC1, AAAS, PSMD8, IDH2, MCM7, DFFA, NKAP, IDE, MSN, RPL4, CENPT, ORC1, HSPA9, PSMB1, GFPT1, TMX2, HSPBP1, IMPDH2, UBAP2, MAPRE1, YLPM1, DPYSL2, ETFB, CEP85, MZB1, EIF1, CD2AP, NAMPT, DUT, LCK, H2BC21, CPNE1, CDC42, BCAT1, ADAR, ALDH18A1, RPL13, NARS2, GSTM2, RBM22, XRCC5, AMPD2, CORO1A, DDX39A, RO60, RPS15, PRKCSH, C1orf35, PGK1, DDX46, BAG6, COPB1, DDX20, ABCF1, SUPT5H, TPI1, H3-3A, WDR76, PPP6C, NUMB, SAP130, NDUFS3, RBM12, PUS7, ETNK1, ATAD3B, HBE1, ELAC2, HNRNPA1, ATP5PO, PSMD2, MND1, MYH9, SMC4, ARPC1B, SFPQ, RPL7A, RPL28, CCT5, RPS3A, AKAP8L, PSPC1, SMC1A, TIMM10, BCAS2, HNRNPA2B1, DDX24, GLYR1, WDR5, ADD1, RPS6, RPL14, CHTOP, FERMT3, POLD1, SENP1, HP1BP3, PGK2, KHSRP, HSP90AB1, GFM1, PPP2R2A, RPL18A, FIP1L1, CAND1, TUBA1A, U2AF1, ENO1, VIM, PEF1, CTSB, TLN2, TKT, HNRNPH1, RPS4X, SLC25A6, ELAVL1, PTGES2, SLC25A11, EIF3E, EMD, RP9, NAA10, STRBP, UNC13D, CPSF6, BLVRA, SDHA, GEMIN5, ERP29, FUS, PRKAR1A, NANS, PSMA3, PSMC6, ACP1, PPP4R1, RPL37A, IL2RG, PPM1A, SORBS3, DLGAP4, HMOX2, GAPVD1, KEAP1, CCT2, HNRNPH3, DDX50, ATP6V1B2, ARF3, CIRSR, MED18, NUFIP2, ECH1, CUL2, SF3A1, HINT1, DSTN, PSMB3, CSNK2A2, CCT8, IMPDH1, SYNCRIP, MCM2, EIF5, ZC3H11A, PPAT, HADH, CLIC1, ADA, RPL35, MCM4, VPS26B, SRRT, DAXX, SRSF2, DNAJB1, ACTA1, FAM3C, COX5B, ELP3, EEF1G, NOC3L, RPL35A, TALDO1, PSME1, DPP9, LIMA1, YBX1, SRSF11, RNPEP, OTUD7A, CCNQ, PUM2, ATAD3A, TSPYL5, PSMA2, PAICS, SIT1, XRCC6, NFKB1, PRKDC, H1-3, B2M, TRIP12, ALB, SNRNP200, GPX4, PRPF31, SRP68, DNAJA2, COPS3, UBA2, PRMT1, CIRBP, RANBP2, GNAI2, NOP58, ATP5F1B, CWF19L2, RNPS1, DLD, FKBP4, EEF1B2, EIF5A2, THOC3, HNRNPL, ARPP19, HSPA8, FRG1, BZW2, HDAC2, RNF25, RPS27L, LUC7L3, EEF1A1, CSK, PREP, GLUD1, EXOSC2, HNRNPH2, ECPAS, WTAP, RPA3, RPS27A, HSP90AA1, AHCY, PHB2, GRK3, SCRIB, MBNL1, PUM3, LEF1, IKBKG, ATOX1, EIF3L, MRPL15, HDGF, RBM10, COMT, IKZF1, TXNDC17, MRPS30, RPS11, ATP5MG, SLC25A5, GPS1, PDHA1, PFAS, LDB1, RPS7, HNRNPDL, ROMO1, HSPE1, ANXA2, RNPC3, SET, RPL31, SARS1, KRT10, ANAPC7, CCT3, RRM1, NUP88, PRDX2, SEMA7A, TOMM34, RBMS1, ABAT, POF1B, GEMIN8, PSMC1, RPS5, DDX51, GSTP1, ZCCHC17, ST13, PHKA2, RASSF5, F5, AHSA1, RBM38, POMK, CDK11A, RPS24, ACTBL2, RPL34, MAGEA9, CWC25, TRA2B, ARIH1, AKR1B1, PTBP1, HNRNPR, NUP85, RPL36AL, ARHGAP45, HNRNPUL2, TCF7, EZR, TUBB4B, GNB1, NOSIP, ANXA7, PLEKHA2, BUD13, IBA57, NPM1, SRSF6, RTF1, NUP210, IKZF2, DOHH, GLS, NUDT21, STAG2, RBBP4, ACTR1A, LSM6, DNM2, ADSL, CD3E, NDUFAF2, CDK1, NUP153, TMEM205, GRSF1, GLIPR2, DNAJC8, NPLOC4, RPS18, GARS1, GNAQ, WDR82, GNL1, GDI1, MTA1, DDX47, MAD2L1BP, PSMB2, SMARCC2, METTL3, TPP2, SMC5, NAA15, NHP2, ELMO1, EIF4G1, EEF1D, RUVBL1, EIF5AL1, PSMA1, FLNA, POLR1F, HSPD1, RBM39, MAGT1, RPL13A, EWSR1, APEH, HSPA4L, DPY30, DHX30, EIF4A3, ATP6V1F, CDK5, RPL27, WDR48, PARL, MAT2A, HADHA, SF3B6, YY1AP1, GTSF1, NPTN, RBBP6, CLIP1, H2AC25, PAF1, ENO3, KPNB1, RPLP0, APPL1, BRAT1, NDUFB9, HMGB2, NGDN, TRAPPC12, EMC2, ATP5F1C, UCK2, DHX15, H2AC20, IGL, ARFGAP1, LSM2, MAP2K2, DHRS4, ABCF2, RAB7A, HDLBP, SLC25A1, IGK, ARHGEF2, PPM1G, GLUL, PHB1, WDR1, SPTBN1, SF3A3, DDX23, MDH2, AURKB, VAV1, MLEC, HOMEZ, PSMD11, PES1, YWHAZ, ISOC1, OXCT1, CASP2, KLC1, CHCHD3, GRN, CARS1, TUBG1, CARM1, GNAS, CA8, UBR2, APBB1IP, IFI16, PLBD2, CCDC6, UQCRQ, PTPN6, RAP1B, IARS1, ARID1A, RPL27A, OLA1, NRDC, SRM, RACK1, LRWD1, VASP, PSMD6, PNN, H2BC18, USP48, HUWE1, EIF4A1, RANBP9, HSP90B1, SRSF9, U2SURP, SF1, RBM14, NANP, HLA-A, SNRPA1, EVL, TUBB, ACTR3, CAPZA2, HNRNPAB, TOP1, NUDT17, PSME2, CERT1, RCN1, SNAP47, PSMB5, IK, CAPZB, DUS3L, BAG4, PLCL2, TUFM, TXNL1, BCAP31, CCT7, DIS3, PCBP2, PRKCQ, RPS10, HGH1, CACYBP, RPL15, RNF126, CPOX, CS, LBR, SEPTIN9, DDX21, RPL10A, ILF3, EIF4E, CTR9, CSTB, UBE2N, DNAJC19, EFL1, PABPC1, SLC25A13, PCMT1, BUB1B, HNRNPD, KHDRBS1, LASP1, RPRD1B, MAP4K4, ATP1A1, NARS1, HARS1, GSTM4, PCYT1A, TIA1, HMGB1, BPNT1, MATR3, DTYMK, LDHA, SACM1L, ACOT7, IMPA1, BRD9, POLDIP3, NUP50, RBM4, PNP, PRDX4, CWF19L1, CORO1C
